Gene lists read by software from the paper's tables and supplementary files (Rummagene). Names were converted to human gene symbols, whatever the organism studied; row order is not kept.

Genes (7): ALKBH5, METTL3, FTO, VIRMA, ACTB, WTAP, METTL14
Column: 13041_2020_554_MOESM1_ESM.docx-0-Gene
Caption: m6A methylation enzymes, reverse transcription polymerase chain reaction (qRT-PCR) was performed. A total of **1**  Additional file 1: Table S1. PCR primers used in this study

Paper: PMC6986156
